Paper: PMC13655147
Source: Rummagene, which extracts columns of genes from supplementary tables. Genes are given as human symbols even where the study used another organism, and not in the table's order.

Column: DataSheet1.xlsx-S1-Unnamed_10; DataSheet1.xlsx-S4-Unnamed_9; DataSheet1.xlsx-S5-Unnamed_14; DataSheet1.xlsx-S7-Unnamed_4; DataSheet1.xlsx-S8-Unnamed_4; and 2 more
Genes (6): C2, C3, C4A, C5, C6, C7
